Paper: PMC7881784
Gene lists read by software from the paper's tables and supplementary files (Rummagene). Names were converted to human gene symbols, whatever the organism studied; row order is not kept.

Column: ijn-16-905.nxml--Formulation_Code
Caption: was utilized for optimization of rosuvastatin SNEDDS with Design Expert® software. As exhibited in **Table 3**  Composition of Various SNEDDS Formulations Suggested by Design Expert® and Their ResponsesX1 (%)F1F2F3F4F5F6F7F8F9F10F11F12F13F14
Genes (10): F7, F12, F3, F8, F9, F11, F2, F5, F10, ATP5PF
